Gene lists read by software from the paper's tables and supplementary files (Rummagene). Names were converted to human gene symbols, whatever the organism studied; row order is not kept.

Genes (796): ABTB1, ABTB2, ABTB3, AFF4, AIRE, AKTIP, AMFR, AMN1, ANAPC11, ANKFY1, ANKIB1, ANKRD9, AREL1, ARIH1, ARIH2, ARK2C, ARMC5, ASB1, ASB10, ASB11, ASB12, ASB13, ASB14, ASB15, ASB16, ASB17, ASB18, ASB2, ASB3, ASB4, ASB5, ASB6, ASB7, ASB8, ASB9, ATRX, ATXN3, ATXN3L, BACH1, BACH2, BAHD1, BAP1, BARD1, BAZ1B, BAZ2B, BCL6, BCL6B, BFAR, BIRC2, BIRC3, BIRC6, BIRC7, BLTP3A, BMI1, BRAP, BRCA1, BRPF1, BRPF3, BTBD1, BTBD10, BTBD17, BTBD2, BTBD3, BTBD6, BTBD7, BTBD8, BTBD9, BTRC, CALCOCO2, CAND1, CBL, CBLB, CBLC, CBLL1, CBLL2, CCIN, CCL20, CCNB1IP1, CCNF, CDC34, CGRRF1, CHD4, CHD5, CHFR, CISH, CNOT4, CPSF1, CUL1, CUL2, CUL3, CUL4A, CUL4B, CUL5, CUL7, CUL9, CXXC1, DCST1, DCUN1D1, DCUN1D2, DCUN1D3, DCUN1D4, DCUN1D5, DDB1, DPF1, DPF2, DPF3, DTX1, DTX2, DTX3, DTX3L, DTX4, DZIP3, E4F1, ECT2L, EEA1, ENC1, FANCG, FANCL, FBXL12, FBXL13, FBXL14, FBXL15, FBXL16, FBXL18, FBXL2, FBXL20, FBXL22, FBXL3, FBXL4, FBXL5, FBXL6, FBXL7, FBXL8, FBXO10, FBXO11, FBXO15, FBXO16, FBXO17, FBXO2, FBXO21, FBXO22, FBXO24, FBXO25, FBXO27, FBXO28, FBXO3, FBXO30, FBXO31, FBXO32, FBXO33, FBXO34, FBXO36, FBXO38, FBXO4, FBXO40, FBXO41, FBXO43, FBXO44, FBXO45, FBXO47, FBXO5, FBXO6, FBXO7, FBXO8, FBXO9, FBXW10, FBXW11, FBXW12, FBXW2, FBXW4, FBXW5, FBXW7, FBXW8, FBXW9, FSD1L, GAN, GMCL1, GTF2H2, GZF1, HACE1, HECTD1, HECTD2, HECTD4, HECW1, HECW2, HERC1, HERC2, HERC3, HERC4, HERC6, HGS, HIC1, HIC2, HLTF, HR, HRC, HUWE1, IBTK, IHO1, INTS12, IRF2BP1, IRF2BP2, IRF2BPL, ISL1, ITCH, IVNS1ABP, KBTBD11, KBTBD12, KBTBD2, KBTBD3, KBTBD4, KBTBD6, KBTBD7, KBTBD8, KCMF1, KCNA1, KCNA10, KCNA2, KCNA3, KCNA4, KCNA5, KCNA6, KCNA7, KCNB1, KCNB2, KCNC1, KCNC2, KCNC3, KCNC4, KCND1, KCND2, KCND3, KCNG1, KCNG3, KCNRG, KCNS1, KCNS2, KCNS3, KCNV1, KCTD1, KCTD10, KCTD12, KCTD13, KCTD14, KCTD15, KCTD16, KCTD17, KCTD2, KCTD20, KCTD21, KCTD3, KCTD4, KCTD5, KCTD6, KCTD7, KCTD8, KCTD9, KDM2A, KEAP1, KLHL1, KLHL10, KLHL11, KLHL12, KLHL13, KLHL14, KLHL15, KLHL17, KLHL18, KLHL20, KLHL21, KLHL22, KLHL23, KLHL24, KLHL25, KLHL26, KLHL27, KLHL28, KLHL3, KLHL30, KLHL31, KLHL32, KLHL33, KLHL34, KLHL36, KLHL38, KLHL4, KLHL40, KLHL41, KLHL42, KLHL5, KLHL6, KLHL7, KLHL8, KLHL9, KMT2D, LGALS3BP, LGR6, LMO7, LMTK3, LMX1B, LNX1, LNX2, LONRF1, LONRF2, LONRF3, LPXN, LRSAM1, LZTR1, MAEA, MAP3K1, MARCHF1, MARCHF10, MARCHF11, MARCHF2, MARCHF3, MARCHF4, MARCHF5, MARCHF6, MARCHF7, MARCHF8, MARCHF9, MDM2, MDM4, MECOM, MEFV, MEX3A, MEX3B, MEX3C, MEX3D, MGRN1, MIB1, MIB2, MID1, MID2, MKRN2, MKRN3, MLLT10, MLLT6, MNAT1, MSL2, MTF2, MYCBP2, MYLIP, MYNN, NACC1, NACC2, NEDD4, NEDD4L, NEURL1B, NEURL2, NFX1, NFXL1, NHLRC1, NOSIP, NSD1, NSMCE1, OBI1, OIT3, OSTM1, OTUB1, OTUB2, OTUD7A, PATZ1, PCGF3, PCGF5, PCGF6, PDC, PDZRN3, PDZRN4, PEDS1, PELI1, PELI2, PELI3, PEX10, PEX12, PHF1, PHF10, PHF11, PHF12, PHF13, PHF14, PHF19, PHF2, PHF20, PHF20L1, PHF21A, PHF21B, PHF23, PHF3, PHF5A, PHF6, PHF7, PHF8, PHRF1, PJA1, PJA2, PLAG1, PLAGL1, PML, PPIL2, PRICKLE1, PRICKLE2, PRICKLE3, PRPF19, RAB40A, RAB40AL, RAB40B, RAB40C, RABGEF1, RAD18, RAG1, RANBP2, RAPSN, RBBP6, RBCK1, RBX1, RC3H1, RC3H2, RCBTB1, RCBTB2, RFFL, RFPL1, RFPL2, RFPL3, RFPL4A, RFPL4AL1, RFPL4B, RFWD3, RHOBTB1, RHOBTB2, RHOBTB3, RING1, RLF, RMND5A, RMND5B, RNF10, RNF103, RNF11, RNF111, RNF113B, RNF114, RNF115, RNF121, RNF122, RNF123, RNF125, RNF126, RNF128, RNF13, RNF130, RNF133, RNF135, RNF138, RNF139, RNF14, RNF141, RNF144A, RNF144B, RNF145, RNF146, RNF148, RNF149, RNF150, RNF151, RNF152, RNF157, RNF166, RNF168, RNF169, RNF17, RNF170, RNF175, RNF180, RNF182, RNF183, RNF185, RNF186, RNF187, RNF19A, RNF19B, RNF2, RNF20, RNF207, RNF208, RNF212, RNF212B, RNF213, RNF214, RNF215, RNF217, RNF220, RNF222, RNF223, RNF224, RNF225, RNF24, RNF25, RNF26, RNF31, RNF32, RNF34, RNF38, RNF39, RNF4, RNF40, RNF41, RNF43, RNF44, RNF5, RNF6, RNF7, RNF8, RNFT1, RNFT2, RSF1, RSPRY1, RUFY1, SCAF11, SCEL, SF3B3, SH3RF1, SH3RF2, SH3RF3, SHKBP1, SHPRH, SIAH2, SIAH3, SKP1, SKP2, SLX4, SMURF1, SMURF2, SOCS1, SOCS2, SOCS3, SOCS4, SOCS5, SOCS6, SOCS7, SPOP, SPOPL, SPSB4, STUB1, SYTL3, SYTL4, SYVN1, THNSL2, TMEM129, TNFAIP1, TNFAIP3, TNFRSF25, TOPORS, TRAF2, TRAF3, TRAF4, TRAF5, TRAF6, TRAIP, TRIM10, TRIM11, TRIM13, TRIM14, TRIM15, TRIM17, TRIM2, TRIM21, TRIM22, TRIM23, TRIM24, TRIM25, TRIM26, TRIM27, TRIM28, TRIM29, TRIM3, TRIM31, TRIM32, TRIM33, TRIM35, TRIM36, TRIM37, TRIM38, TRIM39, TRIM4, TRIM40, TRIM41, TRIM42, TRIM45, TRIM46, TRIM47, TRIM48, TRIM49, TRIM49B, TRIM49C, TRIM49D1, TRIM5, TRIM50, TRIM51, TRIM52, TRIM54, TRIM55, TRIM56, TRIM58, TRIM59, TRIM6, TRIM61, TRIM63, TRIM64, TRIM64B, TRIM64C, TRIM65, TRIM67, TRIM68, TRIM69, TRIM7, TRIM71, TRIM72, TRIM73, TRIM74, TRIM75, TRIM77, TRIM8, TRIM9, TRIML1, TRIML2, TRIP12, TSG101, TTC3, TULP3, TULP4, UBA1, UBA3, UBA5, UBE2A, UBE2B, UBE2C, UBE2D1, UBE2D3, UBE2E1, UBE2E2, UBE2E3, UBE2F, UBE2G1, UBE2G2, UBE2H, UBE2I, UBE2J1, UBE2J2, UBE2K, UBE2L3, UBE2L6, UBE2M, UBE2N, UBE2O, UBE2Q1, UBE2Q2, UBE2R2, UBE2S, UBE2T, UBE2U, UBE2V1, UBE2V2, UBE2W, UBE2Z, UBE3A, UBE3B, UBE3C, UBE4A, UBE4B, UBOX5, UBR1, UBR2, UBR3, UBR4, UBR5, UBR7, UCHL1, UCHL3, UCHL5, UEVLD, UHRF1, UHRF2, UNK, UNKL, USP1, USP10, USP11, USP12, USP13, USP14, USP15, USP16, USP17L2, USP18, USP19, USP2, USP20, USP21, USP22, USP24, USP25, USP26, USP27X, USP28, USP29, USP3, USP30, USP31, USP32, USP33, USP34, USP35, USP36, USP37, USP38, USP39, USP4, USP40, USP42, USP43, USP44, USP45, USP46, USP5, USP54, USP6, USP7, USP8, USP9X, USP9Y, VHL, VPS11, VPS18, VPS41, VPS8, WDR59, WDSUB1, WSB1, WSB2, WWP1, WWP2, XAF1, ZBTB1, ZBTB10, ZBTB11, ZBTB12, ZBTB14, ZBTB16, ZBTB17, ZBTB18, ZBTB2, ZBTB20, ZBTB21, ZBTB22, ZBTB24, ZBTB25, ZBTB26, ZBTB3, ZBTB32, ZBTB33, ZBTB37, ZBTB38, ZBTB39, ZBTB4, ZBTB40, ZBTB41, ZBTB43, ZBTB44, ZBTB45, ZBTB46, ZBTB48, ZBTB49, ZBTB5, ZBTB6, ZBTB7A, ZBTB7B, ZBTB7C, ZBTB8A, ZBTB9, ZEB2, ZFAND3, ZFAND4, ZFAND5, ZFAND6, ZFP91, ZFPL1, ZFTRAF1, ZMYND11, ZNF280A, ZNF511, ZNF598, ZNRF1, ZNRF3, ZNRF4, ZSWIM2, ZXDC
Column: JCB_202010177_TableS1.xlsx-Table_S1-Ub-related_Gene
Caption: diagram showing overlap of the five sources of candidate genes. Details are included in **Table S1**  provides a complete list of candidate genes and sources  Click here for additional data file

Paper: PMC8236919
